Paper: PMC9266725
Gene lists read by software from the paper's tables and supplementary files (Rummagene). Names were converted to human gene symbols, whatever the organism studied; row order is not kept.

Column: ijms-23-07057.nxml--Ensembl_Gene_ID; ijms-23-07057.nxml--Gene_Name
Caption: the protocol in Figure 1 and the details of the selected seven markers in **Table 2**  Details of the selected genes. The repetitions shown are for the case of selecting 7 clusters. There were 150 (30 times 5) trials, and thus, 150 is the upper bound for repetitions. IG stands for information gain, and here, it is the maximum IG computed by the MDFS library in 1D on the entire set (30 random discretizations were used). Label is a shortened version of gene name, used for identification purposes in other parts of the paperDPY19L3-DTADAM28RAC3E9PMD0 (paralog of SPAG5)TPX2ANKRD13BTMEM232
Genes (5): ADAM28 ANKRD13B RAC3 TMEM232 TPX2
